Paper: PMC12800689
Source: Rummagene, which extracts columns of genes from supplementary tables. Genes are given as human symbols even where the study used another organism, and not in the table's order.

Column: mmc1.docx-0-Gene
Genes (5): ARG1 BGLAP GAPDH LRP5 TNF
